Paper: PMC11556235
Gene lists read by software from the paper's tables and supplementary files (Rummagene). Names were converted to human gene symbols, whatever the organism studied; row order is not kept.

Column: ppa-18-2249.nxml-Table_1-No
Genes (10): C2 C7 PLAC8 C12orf57 C4A C9 C6 C5 C3 SUPT20H
